Paper: PMC6952070
Gene lists read by software from the paper's tables and supplementary files (Rummagene). Names were converted to human gene symbols, whatever the organism studied; row order is not kept.

Column: v1.xml-Table_5-Cytokine
Genes (5): IFNA1, IL10, IL4, IL6, TNF
